Paper: PMC9169040
Source: Rummagene, which extracts columns of genes from supplementary tables. Genes are given as human symbols even where the study used another organism, and not in the table's order.

Column: fnmol-15-908683.nxml--Gene
Caption: sequences of the primers (Sangon Biotech, Shanghai, China) used for RT-qPCR are shown in **Table 2**  Primers used for real-time quantitative polymerase chain reaction (RT-qPCR)GAPDHcGASSTINGTBK1IRF3IRF7ZBP1IFN-αIFN-β
Genes (6): GAPDH, IRF3, IRF7, STING1, TBK1, ZBP1
